Gene lists read by software from the paper's tables and supplementary files (Rummagene). Names were converted to human gene symbols, whatever the organism studied; row order is not kept.

Genes (10): TNF, AKT1, EGF, CXCL8, IL1B, CASP3, VEGFA, PTGS2, IL6, MMP9
Column: medi-102-e35139.nxml--Name
Caption: were obtained. A Venn diagram was constructed using an online Venn diagram tool (Fig. **2**)  Topological analysis information of 10 targetsVEGFAIL6AKT1MMP9PTGS2IL1BCASP3CXCL8EGFTNF

Paper: PMC10627702
